Source: Rummagene, which extracts columns of genes from supplementary tables. Genes are given as human symbols even where the study used another organism, and not in the table's order.

Genes (7): ADAM10, ARC, EGR1, EGR2, FOS, NR4A1, PIM1
Column: 18_2023_Article_4817.nxml--Synaptic_plasticity_genes

Paper: PMC10234878
